Paper: PMC12477725
Source: Rummagene, which extracts columns of genes from supplementary tables. Genes are given as human symbols even where the study used another organism, and not in the table's order.

Column: cir-25-0159_supplementary_tables_suppsf1-sf8.pdf-0-Target
Genes (5): CCL2, CCR2, CCR5, CXCL8, CXCR4
